Paper: PMC9343678
Gene lists read by software from the paper's tables and supplementary files (Rummagene). Names were converted to human gene symbols, whatever the organism studied; row order is not kept.

Column: fped-10-921444.nxml--Unnamed_0
Caption: unfavorable outcomes. Several proteins were negatively correlated with unfavorable outcome in preterm infants (Supplementary **Table 4**)  Protein alterations predicting outcome in preterm infantsAnalyteSEZ6IL1AC11orf87VEGFCNKAIN2HPCATGFB2TBR1NCANGPM6BDIRAS2
Genes (11): VEGFC, SEZ6, GPM6B, C11orf87, IL1A, TBR1, NKAIN2, TGFB2, HPCA, DIRAS2, NCAN
